Gene lists read by software from the paper's tables and supplementary files (Rummagene). Names were converted to human gene symbols, whatever the organism studied; row order is not kept.

Genes (1941): A2M AAK1 ABCA10 ABCA5 ABCA6 ABCA8 ABCA9 ABCC1 ABCC3 ABCC5 ABI3BP ABL1 ABL2 ABLIM1 ABTB2 ABTB3 ACACB ACADVL ACBD3 ACSL4 ACSS3 ACTA2 ACTN1 ACTN4 ACTR2 ACVR1 ADAM10 ADAM12 ADAM17 ADAM19 ADAM22 ADAM9 ADAMTS1 ADAMTS10 ADAMTS12 ADAMTS14 ADAMTS17 ADAMTS19 ADAMTS2 ADAMTS4 ADAMTS6 ADAMTS9 ADAMTSL3 ADAR ADARB1 ADARB2 ADCY1 ADCY2 ADCY3 ADCY6 ADCY9 ADD3 ADGRB3 ADGRD1 ADGRG2 ADGRL2 ADGRL3 AEBP1 AEBP2 AFAP1 AFAP1L2 AFF3 AGAP1 AGBL4 AGO2 AGO4 AGPAT4 AGPAT5 AHCYL1 AHCYL2 AHR AIG1 AKAP12 AKAP13 AKAP8L ALCAM ALDH1A1 ALDH1A2 ALDH1A3 ALPK2 ALS2 AMD1 AMFR AMPD3 AMPH ANAPC5 ANGPT1 ANK2 ANKFN1 ANKFY1 ANKH ANKIB1 ANKLE2 ANKRD10 ANKRD13D ANKRD17 ANKRD28 ANKRD33B ANKRD36B ANKRD50 ANKS1A ANKS1B ANO1 ANO4 ANO6 ANOS1 ANPEP ANTXR1 ANXA1 ANXA2 ANXA5 ANXA6 AOPEP AP3B1 AP3M2 APBA1 APBA2 APBB2 APCDD1 AR ARB2A AREL1 ARFGAP1 ARFGAP3 ARHGAP1 ARHGAP10 ARHGAP18 ARHGAP20 ARHGAP21 ARHGAP24 ARHGAP26 ARHGAP28 ARHGAP31 ARHGAP42 ARHGAP5 ARHGAP6 ARHGEF10 ARHGEF17 ARHGEF26 ARHGEF28 ARID3A ARID5B ARIH1 ARL15 ARMC9 ARMCX4 ARMH4 ARNT2 ARPC1A ARPC1B ARPC2 ARSG ASAP1 ASCC3 ASIC2 ASPH ASXL2 ATE1 ATF7 ATF7IP ATM ATOSA ATP10A ATP11A ATP13A3 ATP1B3 ATP2A2 ATP2B1 ATP2C1 ATP6V0A1 ATP8A2 ATP8B1 ATP9A ATR ATXN2L AUH AUP1 AVEN AVIL AXL B2M B4GALT1 B4GALT5 BACH1 BACH2 BASP1 BAZ1A BAZ2B BBS9 BBX BCAP29 BCAR1 BCAR3 BCL2 BCL3 BCL6 BDKRB2 BGN BICC1 BICD1 BICRAL BIN1 BLTP1 BLTP2 BLZF1 BMAL2 BMERB1 BMF BMP1 BMP2K BMP7 BMPER BNC2 BNIP3L BOC BRAF BRD10 BRD8 BTBD19 BTBD3 BTBD7 BTG3 BTN2A1 BTN3A1 BTN3A2 C11orf96 C1QTNF7 C1orf198 C1orf21 C2CD5 C3 CABIN1 CABLES1 CACHD1 CACNA1C CACNA1D CACNA2D3 CACNB2 CADPS CALD1 CALM2 CALU CAMK1D CAMK2G CAMTA1 CAND1 CAP1 CAP2 CAPZB CARMIL1 CARS1 CASK CASP4 CAST CAV1 CBL CBLB CBX3 CCAR1 CCBE1 CCDC146 CCDC148 CCDC171 CCDC186 CCDC30 CCDC57 CCDC66 CCDC7 CCDC80 CCDC88A CCDC92 CCM2 CCN1 CCN2 CCN4 CCND3 CCNL2 CCNY CCZ1 CD34 CD44 CD59 CD83 CDC14A CDC42BPA CDH11 CDH13 CDHR3 CDK11A CDK17 CDKL5 CDKN1A CELF2 CELSR1 CEMIP2 CENPC CENPP CEP112 CEP126 CEP135 CEP295 CEP83 CFAP251 CFH CGGBP1 CGNL1 CHD1 CHD4 CHD7 CHD8 CHD9 CHFR CHIC2 CHKB CHMP4B CHST11 CHST15 CHSY1 CKAP5 CLASP2 CLEC2B CLIC4 CLIC6 CLIP1 CLIP2 CLMP CLN8 CLSTN2 CLSTN3 CLTA CLTC CLYBL CMIP CMSS1 CMTM4 CMTM8 CMYA5 CNIH3 CNN1 CNN3 CNNM2 CNPY2 CNTLN CNTN1 COBLL1 COG5 COL12A1 COL13A1 COL14A1 COL15A1 COL16A1 COL1A1 COL1A2 COL21A1 COL24A1 COL27A1 COL3A1 COL4A1 COL4A2 COL4A5 COL5A1 COL5A2 COL5A3 COL6A1 COL6A2 COL6A3 COL7A1 COL8A1 COLEC12 COPB1 CORO1C COTL1 CPAP CPEB1 CPEB4 CPED1 CPLANE1 CPQ CRADD CREB5 CREM CRIM1 CRISPLD2 CRK CRPPA CRTC1 CRTC3 CRY1 CSF1 CSF1R CSGALNACT2 CSMD2 CSNK1A1 CSRNP3 CSRP1 CTBP2 CTCF CTDSPL CTHRC1 CTIF CTNNA1 CTNNA3 CTNNAL1 CTNNB1 CTSB CTSL CUX1 CYRIA CYTH3 DAAM1 DAB2 DACH1 DAP DAP3 DAPK2 DCAF10 DCAF7 DCBLD1 DCBLD2 DCDC2C DCLK1 DCLK2 DDAH1 DDR2 DDX1 DDX10 DDX18 DDX21 DDX24 DDX39B DDX46 DDX50 DDX60 DDX60L DECR1 DENND2A DENND2B DENND4A DENND5A DGCR8 DGKB DGKH DGKI DHRS3 DHRS7B DHRSX DHX29 DHX32 DIAPH2 DIO2 DIPK1A DISC1 DKK3 DLC1 DLGAP4 DMD DMGDH DMPK DMWD DNAH14 DNAH7 DNAJB6 DNAJC13 DNAJC15 DNAJC2 DNAJC25 DNM1 DNM3 DOCK10 DOCK4 DOCK5 DOCK6 DOCK9 DOK6 DOP1B DOT1L DPP6 DPYSL3 DRAM1 DRC8 DSCAML1 DSE DSP DTD1 DTWD1 DUSP16 DUSP5 DYNC1I2 DYNC2H1 DYRK2 DYRK3 DZIP1L E2F3 EBF1 ECE1 ECM2 ECPAS EDA EDNRA EEF1A1 EEIG2 EFEMP1 EFHC1 EFHD1 EFNA5 EGFR EGLN1 EHBP1 EIF1AX EIF2AK2 EIF2AK3 EIF2AK4 EIF3H EIF4A1 EIF4A2 EIF4A3 EIF4E EIF4E2 EIF4G2 EIF5B ELK3 ELL ELL2 ELMO1 ELOVL5 EMILIN2 EML4 EMP1 ENAH ENC1 ENO1 ENOSF1 ENOX1 ENPEP ENPP1 ENTPD1 EPAS1 EPB41L2 EPC1 EPC2 EPG5 EPHA3 EPHA6 EPHA7 EPN2 EPS8 EPSTI1 ERCC1 ERCC6L2 ERG ERMP1 ERN1 ESR1 ESRRG ESYT2 ETF1 ETHE1 ETS1 ETS2 ETV1 ETV6 EVA1C EVL EWSR1 EXT1 EYA1 EYA2 EYA3 EYA4 EZH2 F13A1 F2R F3 FABP5 FAF1 FAM107B FAM110B FAM114A1 FAM120B FAM13A FAM168A FAM193B FAM222B FAM228B FANCC FAP FAR2 FARP1 FASTKD1 FAT1 FAT4 FAXDC2 FBLIM1 FBLN1 FBXL20 FBXO32 FBXO38 FBXW4 FBXW5 FEZ2 FGD5 FGD6 FGF10 FGF13 FGF2 FGF7 FGFR1 FGFR2 FHIP2B FHL1 FHOD3 FILIP1L FKBP10 FKBP1A FKBP9 FLI1 FLNA FLNB FLRT2 FLT1 FMN1 FMNL3 FN1 FNBP1 FNBP4 FNDC3A FNDC3B FOXK2 FOXO1 FOXO3 FOXP1 FOXP2 FREM1 FRMD4A FRMD4B FRMD5 FRMD6 FRY FSTL1 FTH1 FTO FUS FUT8 FYN FYRD1 GAB1 GAB2 GABARAPL1 GABRG3 GADD45B GALK2 GALNT13 GALNT15 GALNT17 GALNT2 GALNTL6 GAREM1 GARNL3 GARRE1 GASK1A GATAD2A GBE1 GBF1 GBP1 GFPT1 GFPT2 GGNBP2 GGT5 GIT2 GK GLI3 GLIPR1 GLIS3 GLRB GLS GLT8D2 GMDS GNA12 GNA14 GNAI1 GNB4 GNG4 GOLGA2 GOLGA3 GOLGA8A GOLGA8B GOLM1 GON4L GOPC GORASP2 GPATCH2 GPBP1L1 GPC6 GPCPD1 GPM6B GPNMB GPR176 GPR180 GPRC5A GPSM1 GREB1L GREM1 GRIA2 GRIA3 GRIA4 GRID1 GRIK2 GRIP1 GRK5 GRM7 GRM8 GSDMD GSE1 GSPT1 GSTO1 GTF2IRD1 GTF2IRD2B GUCY1A1 GUCY1A2 GULP1 H2AC6 HAND2 HBP1 HDAC4 HDAC5 HDAC7 HDAC9 HEATR5A HECW1 HEPH HERC6 HERPUD1 HES4 HGS HHIP HIBADH HIBCH HIF1A HIP1 HIVEP1 HIVEP2 HIVEP3 HK1 HLA-A HLA-B HLA-C HLA-F HM13 HMCN1 HMGA2 HMGXB3 HNMT HNRNPC HNRNPDL HNRNPH1 HNRNPU HOMER1 HP1BP3 HPCAL1 HPSE2 HRH1 HS2ST1 HS3ST3A1 HSP90B1 HSPA9 HSPD1 HSPG2 HTRA1 HTRA3 HUNK ICAM1 ID1 ID2 ID4 IDS IFI16 IFI44 IFI44L IFNAR2 IFNGR2 IFT81 IFT88 IGF1 IGF1R IGF2BP2 IGFBP4 IGFBP5 IGFBP7 IKBIP IL15 IL15RA IL17RD IL1R1 IL4R IL6ST IL7 IMPA2 INHBA INPP4B INPPL1 INSIG1 INSR INSYN2B INVS IP6K1 IPO5 IPO7 IPO9 IQCJ-SCHIP1 IQSEC1 IRAG1 IRAK3 IRF2BP2 IRF9 IRS1 IRS2 ISM1 ITFG1 ITGA1 ITGA11 ITGA3 ITGA5 ITGA6 ITGA8 ITGA9 ITGAV ITGB1 ITGB5 ITGB8 ITGBL1 ITM2B ITPKB ITPRIP ITPRIPL2 ITSN1 JADE3 JARID2 JAZF1 JMJD1C KANSL1 KANSL1L KANTR KAT6A KAT6B KATNBL1 KAZN KCND2 KCND3 KCNIP1 KCNIP4 KCNK1 KCNK2 KCNMA1 KCNMB2 KCNN3 KCNT2 KCTD20 KCTD8 KCTD9 KDM6B KDM7A KIAA0319L KIAA0825 KIAA1217 KIAA1328 KIAA1549L KIAA1755 KIF13A KIF26B KIFAP3 KIFC3 KITLG KLF12 KLF7 KLHDC10 KLHL13 KLHL20 KLHL24 KLHL42 KLHL5 KMT5B KPNA1 KPNA3 KRIT1 KRT13 KSR1 KTN1 LAMA1 LAMA2 LAMA4 LAMB1 LAMB2 LAMC3 LARGE1 LARS1 LASP1 LATS2 LBH LCORL LDB2 LDLR LDLRAD3 LDLRAD4 LEF1 LEPR LEPROTL1 LGALS8 LHFPL2 LHFPL3 LHFPL6 LIFR LIMCH1 LIMS1 LINGO2 LMBRD1 LMCD1 LMF2 LMO3 LMO7 LONRF1 LONRF2 LONRF3 LOXL1 LOXL2 LPAR1 LPCAT2 LPCAT3 LPIN1 LPP LRBA LRFN5 LRIG1 LRRFIP1 LRRK2 LSAMP LSS LTBP1 LTBP2 LUM LUZP1 LY6D LYPLAL1 MACF1 MAGI1 MALRD1 MALT1 MAMDC2 MAML1 MAML2 MAML3 MAMLD1 MAN2A1 MAN2C1 MANBA MAOB MAP1LC3A MAP2 MAP2K6 MAP3K13 MAP3K14 MAP3K20 MAP3K4 MAP3K5 MAP3K8 MAP7D1 MAPK10 MAPK6 MAPK8 MAPKAPK2 MARCKS MARK1 MASP1 MAST2 MAT2A MATN2 MBD5 MBD6 MBNL1 MBNL2 MBOAT1 MBP MCC MCM9 MCOLN3 MCPH1 MCTP2 MCU MDFIC ME3 MEDAG MEGF6 MEIS1 MEIS2 METTL15 MFHAS1 MFSD12 MFSD6 MGMT MIA2 MICAL2 MICALL2 MICU2 MICU3 MIDEAS MIPEP MIPOL1 MITF MLF1 MLPH MME MMP11 MMP14 MMP16 MMP19 MOB3B MOK MORF4L2 MOSMO MOV10L1 MOXD1 MPDZ MPHOSPH8 MPPED2 MPRIP MPZL1 MRC2 MRTFA MRTFB MSANTD3 MSH2 MSRB3 MT2A MTCH1 MTERF1 MTFR1 MTHFD1L MTMR2 MTR MTURN MUC4 MVP MX1 MX2 MXRA7 MXRA8 MYH11 MYH9 MYL9 MYLIP MYLK MYO10 MYO1B MYO1D MYO1E MYO5A MYO5B MYO6 MYO9B MYOCD MYOF NAA50 NAALADL2 NAF1 NAGK NALF1 NAMPT NAP1L1 NAPG NARF NASP NAV1 NAV2 NAV3 NBEA NBPF11 NBPF12 NBPF19 NBPF26 NBPF9 NCALD NCAM1 NCAM2 NCBP3 NCEH1 NCK2 NCKAP5 NCOA2 NCOA3 NCOA5 NDRG1 NDUFAF2 NDUFS2 NECTIN2 NECTIN3 NEDD4 NEDD9 NEGR1 NEO1 NEXN NFATC1 NFATC2 NFATC2IP NFE2L2 NFIA NFIB NFIL3 NFIX NFKB1 NFKB2 NHS NHSL1 NHSL2 NIBAN1 NIBAN2 NID1 NID2 NIPAL2 NKD1 NKD2 NLGN1 NLGN4X NLRC5 NLRP1 NME7 NMT1 NNMT NOAZFP NOD1 NOP56 NOS1AP NOTCH1 NOTCH3 NOVA1 NOX4 NPAS2 NPAS3 NPC1 NPIPB15 NR2F1 NR2F2 NR3C2 NR4A2 NR4A3 NREP NRG1 NRIP1 NRP2 NSD2 NT5C3A NT5DC1 NTM NTRK3 NUAK1 NUP153 NUP42 NUP98 NXF1 NXN ODF2L OLFM2 OLFML2B OPHN1 OPTN OSBPL10 OSBPL1A OSMR OSR2 P3H1 P3H2 P4HB PABPC1 PACS1 PAEP PAG1 PAK3 PALM2AKAP2 PAM PAMR1 PANX1 PAPPA PAPSS2 PARD3B PARM1 PARP10 PARP11 PARP12 PARP14 PARP8 PARP9 PAXBP1 PBRM1 PBX1 PBX3 PCBP3 PCDH7 PCDH9 PCED1A PCED1B PCGF5 PCNX4 PCOLCE PCSK5 PDE10A PDE1A PDE3A PDE3B PDE5A PDE8B PDGFC PDGFD PDGFRB PDIA5 PDLIM1 PDLIM5 PDLIM7 PDPN PDS5B PDXDC1 PDZD2 PDZRN3 PDZRN4 PEAK1 PELI1 PELI2 PELO PEMT PER2 PER3 PFKFB3 PFKFB4 PGAP1 PGBD5 PGM2L1 PGM5 PGR PHACTR1 PHACTR2 PHACTR4 PHC2 PHF10 PHF11 PHF20 PHF20L1 PHF21B PHLDB1 PHLDB2 PHTF2 PIBF1 PICALM PID1 PIEZO1 PIK3R1 PILRB PIM1 PIM3 PIP5K1A PIP5K1C PITPNA PITPNB PITPNC1 PITPNM2 PKDCC PKM PKNOX2 PKP4 PLA2G4A PLA2G4C PLA2R1 PLAT PLAU PLAUR PLCB1 PLCB4 PLCE1 PLCH1 PLCL1 PLEKHA4 PLEKHA5 PLEKHG1 PLEKHG2 PLEKHM2 PLEKHO1 PLOD2 PLPP1 PLPP3 PLPP4 PLPPR4 PLS3 PLSCR1 PLSCR4 PLXDC1 PLXDC2 PLXNB2 PLXNC1 PLXND1 PMEPA1 PML PNKP PNN PNPLA7 PNPLA8 PNPT1 POSTN POU2F2 PPA1 PPARD PPFIA1 PPFIBP1 PPFIBP2 PPP1CB PPP1R13L PPP1R21 PPP2CB PPP2R2A PPP2R2C PPP2R5E PRAG1 PRDM1 PRDM2 PRDM5 PRDM6 PRELID2 PREP PREX2 PRH1 PRICKLE1 PRICKLE2 PRKAB2 PRKAG2 PRKCA PRKCE PRKD1 PRKG1 PRLR PRMT2 PROS1 PRP4K PRPF3 PRPS2 PRPSAP1 PRR16 PRR5L PRRC1 PRRC2C PRRX1 PRSS23 PRTFDC1 PSD3 PSMD2 PSME4 PTCH1 PTCH2 PTEN PTGDR PTGES3 PTGIS PTGS2 PTK7 PTMA PTN PTP4A2 PTPA PTPN1 PTPN12 PTPN13 PTPN14 PTPN2 PTPN4 PTPRD PTPRE PTPRG PTPRJ PTPRK PTPRS PURA PWWP3A PWWP3B PXDN PXK PYGO1 QKI RAB11A RAB28 RAB8B RABGAP1 RABGEF1 RABL6 RAD18 RAD9A RAI1 RAI14 RALA RALGAPA1 RAMP1 RANBP2 RAP1A RAP1GDS1 RAPGEF1 RAPGEF4 RARB RARRES1 RARRES2 RARS1 RASA2 RASA3 RASAL2 RASGRF2 RASSF8 RB1 RBBP8 RBFOX1 RBM17 RBM3 RBMS1 RBMS3 RC3H1 RC3H2 RDH10 REL RELB RERG RERGL REST RETREG3 REV3L RFTN1 RFTN2 RFX2 RFX3 RFX8 RGL1 RGL2 RGMA RGN RGS4 RHEB RHOBTB3 RHOJ RHOQ RIGI RIMKLB RIN2 RIPOR2 RIPOR3 RMDN2 RND3 RNF121 RNF122 RNF130 RNF144A RNF145 RNF150 RNF213 RNF24 RNLS ROBO1 ROBO2 ROR1 ROR2 RORA RORB RPRD2 RRAS2 RRBP1 RRP12 RSAD2 RSRC1 RSRP1 RTN4 RUBCNL RUNX1 RUNX1T1 RUNX2 RUSC2 RYBP RYR2 SALL4 SAMD3 SAMD4A SAMD4B SAMD5 SAMD8 SAMD9L SANBR SATB2 SCAF8 SCAPER SCO2 SDC2 SDCBP SDK1 SDK2 SEC11A SEC24C SEC31A SEH1L SEMA3C SEMA4B SEMA5A SEMA6A SEMA6D SEPTIN11 SEPTIN8 SEPTIN9 SERPINH1 SESN3 SETBP1 SF3B1 SF3B2 SFMBT2 SFRP4 SFXN1 SFXN5 SGCD SGCZ SGIP1 SGPL1 SH2B1 SH3BP2 SH3BP4 SH3BP5 SH3GL2 SH3GLB1 SH3PXD2A SH3PXD2B SH3RF1 SH3RF3 SHANK2 SHB SHC1 SHC3 SHFL SHISA6 SHLD2 SHOX2 SIK3 SIPA1L1 SIPA1L3 SKAP2 SKI SKIC3 SLAIN2 SLC10A7 SLC19A2 SLC1A2 SLC1A3 SLC20A1 SLC20A2 SLC22A15 SLC22A23 SLC24A2 SLC24A3 SLC25A13 SLC25A37 SLC25A48 SLC26A6 SLC2A13 SLC2A3 SLC35D4 SLC36A1 SLC37A3 SLC38A6 SLC39A10 SLC39A14 SLC41A2 SLC44A2 SLC46A3 SLC4A2 SLC4A7 SLC5A3 SLC60A2 SLC6A6 SLC7A1 SLC7A2 SLC7A6 SLC8A1 SLCO3A1 SLCO5A1 SLFN5 SLIT2 SLIT3 SLTM SMAD1 SMAD3 SMAD6 SMAD7 SMARCA2 SMARCA4 SMARCB1 SMARCD3 SMC4 SMC6 SMS SMTN SMURF1 SMURF2 SNAPC3 SNCA SND1 SNED1 SNTB1 SNX25 SNX6 SNX9 SOAT1 SOBP SOCS6 SOD2 SON SORBS1 SORBS2 SORCS2 SORL1 SOS2 SOX4 SOX6 SP100 SP110 SPAG9 SPARC SPARCL1 SPATA13 SPATA6 SPATS2L SPECC1 SPEF2 SPHK1 SPIN1 SPIRE1 SPOCK1 SPON2 SPRY1 SPSB1 SRGAP2 SRP19 SRPX2 SRRT SRSF11 SRSF2 SRSF6 SSBP2 SSC5D SSH1 SSH2 ST3GAL1 ST3GAL2 ST6GAL2 ST6GALNAC3 ST6GALNAC5 ST7 ST8SIA1 STAC STAMBPL1 STARD13 STAT1 STAT2 STAT5B STEAP2 STK10 STK17A STK17B STK24 STK3 STK32B STK38L STK40 STOM STRA6 STX12 STX2 STX8 STXBP4 STXBP5 STXBP5L SUGCT SUGP2 SULF1 SULF2 SUPT20H SUSD6 SVIL SYNE1 SYNJ2 SYNPO2 SYNRG SYTL2 SYTL4 TACC1 TAF1D TAF4B TAFA2 TANC1 TANC2 TANK TAOK3 TAP1 TAP2 TASP1 TBC1D2 TBC1D20 TBC1D32 TBC1D4 TBC1D5 TBCEL TBCK TBK1 TBL1XR1 TBX3 TCF12 TCF20 TCF25 TCF4 TCF7L1 TCF7L2 TCIRG1 TCTN3 TDG TDRD3 TEAD1 TEAD3 TEAD4 TEF TENM3 TENM4 TENT5A TEP1 TESK2 TFDP2 TFPI TFRC TGFB1 TGFB2 TGFB3 TGFBR1 TGFBR3 TGM2 THBS1 THBS2 THRB THSD4 TIA1 TIAL1 TIAM2 TIMP1 TIMP3 TLE4 TLN1 TMCC1 TMED3 TMEM120B TMEM132C TMEM135 TMEM165 TMEM200A TMEM39A TMEM45A TMEM67 TMEM87B TMOD1 TMSB4X TMTC1 TMTC2 TNC TNFAIP2 TNFRSF10B TNFRSF19 TNFRSF21 TNFSF13B TNIP1 TNK2 TNKS TNRC6B TNRC6C TNS1 TNS2 TNS3 TNXB TOP1 TOPBP1 TP53BP2 TPM2 TPR TPST1 TPT1 TRAF3 TRAK2 TRANK1 TRERF1 TRHDE TRIM13 TRIM22 TRIO TRIP4 TRIQK TRMT11 TRMT9B TRPC4 TRPC6 TRPS1 TSC1 TSC22D1 TSC22D2 TSHZ1 TSPAN5 TSPAN9 TTC28 TTC39B TTC7A TTL TUB TUBA1A TUT4 TUT7 TVP23C TWIST1 TWIST2 TWSG1 TYMP UACA UAP1 UBA2 UBAP1 UBASH3B UBE2D3 UBE2E3 UBE2F UBE2Q2 UBE3D UBR4 UBTD1 UCK2 UGCG UHRF2 ULK4 UMAD1 UNC5B URB1 USO1 USP10 USP12 USP33 USP36 USP4 USP53 USP6NL UST VCAN VCL VCP VDR VEGFA VEZT VGLL3 VGLL4 VIM VIPR2 VMP1 VPS37B VPS4B VSTM4 WARS1 WASHC1 WASHC4 WDFY1 WDPCP WDR1 WDR11 WDR20 WDR26 WDR27 WDR43 WEE1 WFDC1 WHRN WIPF1 WLS WNT2 WNT5A WNT5B WSB1 WT1 WTAP WWTR1 XAF1 XIAP XRN1 XRN2 YBX3 YEATS2 YWHAG ZBTB16 ZBTB20 ZBTB21 ZBTB38 ZBTB46 ZBTB7A ZC2HC1A ZC3HAV1 ZCCHC14 ZDBF2 ZDHHC14 ZDHHC17 ZEB2 ZFAND3 ZFHX4 ZFPM2 ZHX2 ZHX3 ZMAT1 ZMIZ1 ZMIZ2 ZMYM4 ZMYND8 ZNF217 ZNF254 ZNF331 ZNF385D ZNF410 ZNF469 ZNF483 ZNF516 ZNF521 ZNF532 ZNF536 ZNF608 ZNF618 ZNF704 ZNF710 ZNF736 ZNF75D ZNF827 ZNF83 ZNF91 ZNF98 ZNFX1 ZNHIT6 ZNRF2 ZRANB2 ZSWIM4 ZSWIM6 ZSWIM8
Column: mmc12.xlsx-Sheet1-Unnamed_1
Caption: Supplementary Table S12

Genes (1688): AAK1 ABCA1 ABCA13 ABCA7 ABCB10 ABCB7 ABCC1 ABCC3 ABCC4 ABCC5 ABCD3 ABCF1 ABHD11 ABHD3 ABI2 ABLIM1 ABO ABTB3 ACACB ACAP2 ACBD3 ACBD6 ACIN1 ACSF3 ACSL4 ACSL5 ACTN4 ACYP1 ADAM10 ADAM28 ADAM9 ADCY6 ADCY9 ADD1 ADGRA3 AFAP1 AFG1L AFG2A AGAP1 AGPAT5 AGPS AGR2 AGR3 AHI1 AHNAK AHR AK3 AKAP11 AKAP13 AKAP7 AKT3 ALCAM ALDH18A1 ALDH2 ALG13 ALG5 ALMS1 ALPK1 ALPK3 ALS2 ALS2CL AMOT ANAPC10 ANAPC16 ANAPC4 ANKFN1 ANKH ANKLE2 ANKRD10 ANKRD11 ANKRD17 ANKRD27 ANKRD36 ANKRD36C ANKRD44 ANKRD6 ANKS1B ANP32B ANTXR2 ANXA1 ANXA11 ANXA4 AOPEP AP1S3 AP3B1 APOO APOOL APP APPL2 APTX AQP3 ARB2A ARFGAP1 ARFGEF3 ARFIP1 ARGLU1 ARHGAP12 ARHGAP17 ARHGAP18 ARHGAP24 ARHGAP26 ARHGAP35 ARHGAP40 ARHGAP42 ARHGAP44 ARHGAP8 ARHGEF10 ARHGEF11 ARHGEF28 ARHGEF3 ARHGEF38 ARHGEF4 ARHGEF7 ARHGEF9 ARL13B ARL15 ARL5B ARL8B ARMC2 ARMC3 ARMC9 ARMCX4 ARMCX5-GPRASP2 ARMH3 ARSD ASAP1 ASAP2 ASCC1 ASCC3 ASRGL1 ATE1 ATF7IP2 ATG10 ATG5 ATP10B ATP11A ATP11B ATP11C ATP13A4 ATP1B1 ATP1B3 ATP2A2 ATP2C1 ATP6V0A1 ATP7B ATRX ATXN1 ATXN2 ATXN7 AUH AUTS2 B4GALNT3 B4GALT1 B4GALT4 BABAM2 BACE2 BACH1 BAG1 BAIAP2 BAIAP2L2 BARD1 BAZ1A BAZ2A BBS9 BBX BCAR3 BCAS1 BCAS3 BCKDHB BCL2L15 BCR BDH1 BEND7 BLM BLNK BLTP1 BLTP3B BMPR1A BMPR1B BPIFB1 BRCA1 BRCC3 BRD9 BRF1 BRI3BP BRWD3 BTBD3 BTBD9 BTNL9 BUB3 C12orf75 C1GALT1 C2CD5 C4BPA C9orf85 CA13 CA3 CAAP1 CABIN1 CABLES1 CACNA1D CADPS2 CALU CAMK2D CAMKK1 CAMKMT CAPN5 CAPN8 CAPS2 CARD11 CARMIL1 CASP7 CASZ1 CATSPERB CBFB CBLB CBLC CBX5 CCDC122 CCDC125 CCDC14 CCDC149 CCDC171 CCDC191 CCDC30 CCDC57 CCDC60 CCDC68 CCDC7 CCNH CCNL2 CCSER1 CD164 CD24 CD2AP CD44 CD47 CD55 CD74 CD82 CD99L2 CDC14A CDC14B CDC16 CDC37 CDC42BPA CDC42BPB CDC42SE2 CDC73 CDCA7 CDH1 CDH3 CDK14 CDK5RAP2 CDK6 CDK8 CDKAL1 CDON CDR2 CDS1 CEACAM5 CECR2 CENPI CENPK CENPP CEP112 CEP126 CEP128 CEP162 CEP192 CEP250 CEP43 CEP57L1 CEP83 CEP95 CERS4 CERS6 CFAP44 CFAP54 CFAP69 CFAP91 CGN CHD1 CHD2 CHD7 CHD9 CHIC1 CHM CHMP4B CHPT1 CHRM3 CHRNA7 CHST6 CHTOP CLASRP CLCN5 CLCN6 CLDN1 CLDN4 CLHC1 CLIC4 CLIC5 CLIC6 CLINT1 CLIP1 CLIP2 CLIP4 CLMB CMIP CMSS1 CMTM4 CNNM2 CNOT6 CNOT9 CNTLN CNTRL COBL COBLL1 COG5 COG6 COL27A1 COL4A5 COL7A1 COMMD10 COP1 COPA CORO1C CP CPD CPEB2 CPT1A CRADD CRAMP1 CREB3L1 CREB5 CRIM1 CSAD CSGALNACT2 CSTPP1 CTBP2 CTNNA1 CTNNB1 CTNND1 CTPS2 CTSS CUEDC1 CUX1 CWC27 CXorf38 CYB5B CYP2C18 CYP4F12 CYP4X1 CYRIB CYSTM1 CYTH1 DAAM1 DAB2IP DAP3 DAPK1 DCAF16 DCAF6 DCAF8 DCBLD2 DCDC2 DCLRE1C DCPS DCUN1D2 DDAH1 DDHD1 DDX11 DDX17 DDX60 DEAF1 DENND2B DENND2C DENND5A DENND5B DEPTOR DGKD DHRS3 DHX15 DHX32 DHX36 DHX9 DIAPH3 DIP2A DIP2B DIS3L2 DISC1 DISP1 DLG1 DLG3 DMXL2 DNA2 DNAAF11 DNAH14 DNAH5 DNAH6 DNAH7 DNAJB6 DNAJC1 DNAJC10 DNAJC12 DNAJC15 DNAJC9 DNM1 DNMBP DOCK1 DOCK10 DOCK5 DOCK7 DOP1A DPH6 DPY19L1 DPYD DPYSL2 DRAM1 DRC8 DSC2 DSC3 DSG3 DSN1 DSP DST DTL DTNB DTNBP1 DTWD1 DUOXA1 DYM DYNC1H1 ECPAS ECT2 EDEM3 EEF1A1 EEF1AKMT2 EEF1D EEIG2 EFCAB11 EFCAB6 EFHC1 EFL1 EFNA1 EFNA5 EGFR EHBP1 EHBP1L1 EHMT1 EIF2AK2 EIF4G1 EIF5B ELAPOR1 ELAVL2 ELF3 ELK4 ELL2 ELOVL5 ELOVL6 ELP3 EML2 ENAH ENO1 ENOSF1 ENOX2 EPAS1 EPB41L1 EPB41L2 EPCAM EPN2 EPS8 EPS8L1 ERBB4 ERBIN ERC1 ERG ERGIC1 ERI1 ERLIN1 ERN2 ERP44 ESR1 ETNK1 ETS2 EVI5 EVL EVPL EXOC3 EXOC4 EXOC6 EXOC6B EXOSC8 EXPH5 EXT1 EYA2 EZR FA2H FAAH2 FABP5 FAM107B FAM111A FAM120C FAM13A FAM149A FAM149B1 FAM177A1 FAM184A FAM193A FAM199X FAM204A FAM221A FAM3B FANCA FANCB FANCI FANCL FANK1 FARP1 FARP2 FARSB FASTKD1 FAT2 FBLN7 FBXL17 FBXL4 FBXO32 FBXO34 FBXW4 FBXW7 FCHO2 FDFT1 FDPS FGD4 FGD6 FGFR2 FGGY FHAD1 FHIT FLNA FMN1 FMR1 FNBP1 FNBP1L FNDC3A FNDC3B FNIP1 FOXN3 FOXO1 FOXP1 FOXP4 FRAS1 FRK FRMD5 FRMD6 FRY FTH1 FXR1 FXYD3 FYB1 FZD6 GABPB2 GABRP GAK GALNT1 GALNT10 GALNT2 GALNT6 GALNT7 GAS2L3 GAS6 GBF1 GBX1 GCNT1 GCNT2 GEMIN8 GFOD1 GFPT1 GGA2 GIGYF2 GIPC1 GK GLCCI1 GLI2 GLI3 GLIS3 GLS GLUD1 GLYR1 GMDS GNA13 GNAI1 GNAQ GNB4 GNE GNL3L GNPAT GOLGA2 GOLGA8A GOLGB1 GOT1 GPATCH2 GPCPD1 GPHN GPNMB GPR137B GPR160 GPR39 GRAMD1C GRAMD2B GRHL1 GRM8 GRTP1 GSAP GSK3B GSN GTPBP4 GULP1 H2AC6 H3-3A HACD2 HACE1 HDAC8 HECW2 HELLS HERC2 HERC4 HERC6 HGD HGSNAT HHAT HIBCH HIVEP3 HKDC1 HLA-A HMBOX1 HNF4A HNF4G HNRNPA3 HNRNPD HNRNPF HNRNPH3 HNRNPK HNRNPL HNRNPU HOXB3 HOXD10 HP1BP3 HRH1 HS6ST2 HSDL2 HSH2D HSPA12A HSPD1 IARS1 ICA1 IDE IFFO2 IFI16 IFI44 IFI44L IFT54 IFT57 IFT74 IFT88 IGBP1 IGF1R IGF2BP3 IKBKB IL1RAP IL1RAPL2 IL20RB IMMP1L INAVA INO80D INPP4B INPP5A INPP5D INSR INTS10 INTS6 INTS6L INTS7 INTS9 INTU INVS IPO11 IPO9 IPPK IQCE IQGAP1 IQGAP2 IQGAP3 IRAK3 IRS2 ITCH ITFG1 ITGA2 ITGA6 ITGAV ITGB4 ITGB6 ITGB8 ITPR2 ITPR3 JADE3 JAG1 JAK2 JARID2 JAZF1 JDP2 JMJD1C JOSD1 JUP KANK1 KANSL1L KANTR KAT6B KBTBD12 KCNK1 KCNK6 KCNQ1 KCP KCTD1 KDM3A KDM3B KDM4C KDM5B KIAA0232 KIAA0319L KIAA0825 KIAA1217 KIAA1958 KIF11 KIF13A KIF13B KIF26B KLF12 KLF3 KMT2B KPNA1 KRABD4 KREMEN1 KRT13 KRT15 KRT4 KRT5 KRT6A KSR1 KTN1 KYNU LAMB1 LAMB3 LARGE1 LARP1 LARP1B LARP4B LASP1 LBR LCLAT1 LCN2 LCOR LCORL LDAH LGALS8 LGR4 LHFPL2 LIMA1 LIMCH1 LIMS1 LIPH LMBRD1 LMNB1 LMO7 LMTK2 LONRF3 LPGAT1 LPIN2 LRBA LRCH3 LRIG1 LRMDA LRP1 LRP5 LRRC1 LRRC49 LRRFIP2 LRRIQ1 LRRK1 LSM14A LSR LUC7L LUC7L3 LUZP1 LY75 LYN LYPD6 LYPD6B LYPLAL1 MACC1 MACF1 MACROD1 MACROD2 MACROH2A1 MAGED1 MAGI1 MAGI3 MAK MALT1 MAML3 MAN2A1 MANBA MAP2K6 MAP3K21 MAP3K5 MAP3K9 MAP4 MAPK10 MAPK8 MAPK9 MAPKBP1 MARK3 MAST4 MAX MBD5 MBNL1 MBNL2 MBNL3 MBOAT1 MBOAT2 MBP MCC MCF2L MCPH1 MCU MDM2 MDM4 ME3 MECOM MED14 MEF2D MEI1 MEIS1 MEIS2 MELK METTL15 METTL8 MGAT5 MGMT MGRN1 MIA2 MIA3 MICAL3 MICU1 MICU2 MID1 MINDY4 MIPEP MISP MITF MKLN1 MKRN1 MLLT3 MLPH MMS22L MOK MORC3 MORF4L2 MPC1 MPPED2 MPZL3 MRTFA MSH2 MSH5 MSRA MTG1 MTHFR MTIF3 MTM1 MTMR12 MTMR8 MTR MTREX MTSS1 MTUS1 MUC1 MUC13 MUC16 MUC2 MUC4 MUC5AC MUC5B MUC6 MVB12B MX1 MXD1 MYCBP2 MYH10 MYH9 MYO10 MYO1B MYO1D MYO1E MYO3A MYO5A MYO7B MYO9B MYOF MYRF N4BP1 N4BP2 N4BP2L2 NAA15 NAA16 NAA35 NAALADL2 NAB1 NAPEPLD NAV2 NBAS NBEA NBPF15 NBPF9 NCAPG2 NCK1 NCKAP1 NCKAP5 NCOA3 NDRG1 NDUFV2 NEBL NECTIN1 NEDD4 NEDD4L NEDD9 NEK1 NEK11 NEK3 NEK6 NEMF NEO1 NET1 NFAT5 NFE2L2 NFIB NFX1 NFXL1 NHLRC2 NHLRC3 NHS NHSL1 NIBAN1 NIN NIPAL2 NIPBL NME7 NMT1 NOL8 NOP56 NOS1AP NOTCH3 NPAS2 NPDC1 NPEPPS NPIPB5 NR2F2 NR3C2 NR4A2 NR6A1 NRIP1 NRP2 NSD1 NSD2 NSL1 NSMCE2 NSMCE4A NSUN3 NSUN7 NT5C2 NT5DC1 NTN1 NUBPL NUCKS1 NUDT4 NUP58 NUP62CL NUP88 NVL NXN OBI1 OBSCN OCLN OGT OLA1 OPHN1 ORC3 OSBP2 OSBPL10 OSBPL5 OSMR OSTF1 OVOL2 OXSR1 P3H2 PABIR2 PABIR3 PABPC1 PACRGL PACS1 PACSIN2 PADI1 PAK1 PAK2 PALLD PAN3 PARD3 PARD3B PARD6B PARP14 PARP4 PARP8 PARP9 PARVA PAWR PAX8 PBX3 PCDH7 PCGF3 PCGF5 PCGF6 PCLO PCM1 PCMTD2 PCNP PCNX2 PCSK6 PCYT1A PDE3A PDE4D PDE8A PDGFA PDGFC PDHA1 PDIA3 PDK3 PDLIM1 PDS5A PDS5B PDSS2 PDXK PDZD2 PDZD8 PER2 PER3 PERP PFKFB2 PFKP PGAP1 PGCKA1 PGS1 PHACTR2 PHF14 PHF6 PHF8 PHIP PHLDB2 PHYKPL PI4K2B PIBF1 PIEZO1 PIGR PIK3C2B PIK3CB PILRB PIP5K1B PISD PITPNA PITPNC1 PITPNM3 PIWIL4 PKDCC PKP1 PLA2R1 PLAC8 PLAUR PLCB1 PLCE1 PLCH1 PLCL2 PLCXD1 PLD1 PLEC PLEKHA5 PLEKHA6 PLEKHG7 PLEKHS1 PLOD2 PLS1 PMEPA1 PMM2 PNISR PNN PNPLA8 POC1B POF1B POGZ POLA1 POU5F1 PPA1 PPFIBP2 PPIG PPIP5K2 PPL PPM1B PPM1H PPP1CB PPP1R10 PPP1R12B PPP1R13L PPP1R9A PPP2R2A PPP2R3A PPP2R5A PPP2R5E PPP3CA PPP3CB PPP4R3B PPWD1 PRELID2 PRIM2 PRKAA2 PRKCA PRKCE PRKCH PRKG1 PRKX PROM1 PROM2 PRPS2 PRRC2B PRTFDC1 PSD3 PSIP1 PSMD1 PSPC1 PTBP3 PTEN PTER PTK6 PTK7 PTPN12 PTPN13 PTPN18 PTPN3 PTPRE PTPRF PTPRG PTPRN2 PTPRU PTPRZ1 QKI QRSL1 R3HDM2 RAB10 RAB11FIP1 RAB11FIP2 RAB11FIP3 RAB28 RAB31 RAB3GAP2 RAB3IP RAB4A RAB7A RABGAP1 RAD23B RAD50 RAI14 RALGAPA2 RALGPS1 RANBP17 RAP1GAP2 RAPGEF2 RAPGEF5 RAPGEF6 RAPGEFL1 RAPH1 RARB RARS2 RASA1 RASA3 RASAL1 RASAL2 RASEF RASGEF1B RASSF6 RASSF8 RBBP7 RBM25 RBM41 RBM47 RBMS1 RBMS3 RBMX RBPJ RC3H1 RC3H2 RCOR1 RCOR3 RDH10 REL REPS2 RESF1 REV3L RFC1 RFC3 RFX2 RFX3 RGL1 RGL3 RGS3 RGS7 RHBDD1 RHEX RHPN2 RIBC2 RICTOR RIGI RIMBP2 RIMKLB RIMS2 RLIM RNASEH2B RND3 RNF103 RNF138 RNF144B RNF213 RNF217 RNGTT ROBO1 ROCK2 RORA RPGR RPH3AL RPRD2 RRAS2 RRBP1 RREB1 RRM2 RSRC1 RSRP1 RTKN2 RUNX1 S100A6 S100P SACK1A SACK1B SACK1E SAFB2 SAMD12 SAMD4B SANBR SCAF8 SCART1 SCIN SCLT1 SCMH1 SCML1 SCOC SDCBP SDCBP2 SDK1 SEC24D SEL1L3 SEMA3B SEMA3C SEMA4B SENP6 SENP7 SERGEF SERPINB1 SERPINB13 SF3B1 SGMS2 SGPP2 SGSM1 SGSM3 SH2D4A SH3BGRL2 SH3BP4 SH3D19 SH3PXD2A SH3PXD2B SH3RF1 SHANK2 SHMT1 SHOC1 SHPRH SHROOM3 SHTN1 SIK2 SIL1 SIMC1 SIN3A SINHCAF SIPA1L3 SIRT1 SKAP1 SKIC3 SLC10A7 SLC11A2 SLC12A2 SLC12A6 SLC12A7 SLC12A8 SLC19A2 SLC20A1 SLC22A3 SLC25A13 SLC25A25 SLC25A29 SLC25A53 SLC2A13 SLC30A7 SLC30A9 SLC35A1 SLC35F5 SLC36A4 SLC37A1 SLC39A11 SLC41A2 SLC44A3 SLC44A4 SLC4A7 SLC4A8 SLC52A1 SLC60A1 SLC60A2 SLC71A2 SLC7A1 SLC7A2 SLC9A1 SLCO3A1 SLCO4A1 SLF1 SLF2 SLFN13 SLIT2 SLPI SLTM SLX4IP SMAD2 SMAD3 SMARCA4 SMARCAD1 SMC5 SMG1 SMIM14 SMOC1 SMS SMUG1 SMURF2 SMYD3 SND1 SNED1 SNX1 SNX14 SNX2 SNX29 SNX6 SNX7 SNX9 SON SORBS1 SORBS2 SORL1 SOS2 SPAG1 SPAG16 SPAG17 SPART SPATA13 SPATA17 SPATA6 SPATA6L SPDEF SPEN SPIN1 SPIRE2 SPNS2 SPRED1 SPRED2 SPSB1 SPTLC1 SPTSSB SRBD1 SRD5A1 SREK1 SRGAP3 SRP54 SRPK2 SRRM2 SRSF11 SRSF4 SRSF6 SS18L1 ST14 ST3GAL1 ST3GAL4 ST6GAL1 STAG2 STAM2 STARD13 STAT1 STAT2 STIL STIM2 STK24 STK3 STK32B STK38 STK39 STON2 STOX2 STRA6 STS STX18 STX8 STXBP4 STXBP6 STYK1 SUCLA2 SUCLG2 SUN1 SUPT3H SUPT5H SUSD4 SUSD6 SVIL SYK SYNCRIP SYNE2 SYTL2 SYTL4 TACC2 TACC3 TAF1D TANC1 TANC2 TAPT1 TARBP1 TASP1 TBC1D1 TBC1D12 TBC1D19 TBC1D2 TBC1D32 TBC1D5 TBC1D8 TBC1D8B TBC1D9 TBCK TBL1X TBL1XR1 TC2N TCAIM TCEA3 TCERG1 TCF25 TCF3 TCF4 TDRD3 TDRD9 TEAD1 TEC TENM4 TENT2 TENT4A TENT5A TES TESK2 TEX9 TFCP2L1 TFDP1 TFDP2 TFG TFRC TGFBR2 TGIF1 THRB THSD4 TIAL1 TIAM1 TICAM1 TJP2 TJP3 TLE4 TLK1 TLN2 TM9SF3 TMC5 TMEM117 TMEM14B TMEM164 TMEM165 TMEM259 TMEM45B TMEM51 TMEM62 TMEM63A TMEM67 TMLHE TMOD3 TMPO TMPRSS11D TMPRSS2 TMPRSS3 TMPRSS4 TMTC2 TMTC4 TNFAIP2 TNFAIP8 TNFRSF10B TNFSF10 TNIK TNK2 TNKS TNPO1 TNRC18 TNRC6B TNRC6C TNS1 TNS3 TNS4 TOB1 TOM1L1 TOM1L2 TOX3 TP63 TPCN1 TPD52 TPD52L1 TPM1 TPP2 TPT1 TRAF3 TRAF5 TRERF1 TRIM2 TRIM24 TRIM26 TRIM31 TRIO TRIQK TRMT2B TRMT9B TRNAU1AP TRPS1 TRPV4 TSC22D1 TSPAN1 TSPAN15 TSPAN3 TSPAN5 TTC13 TTC39A TTC39C TUBGCP3 TULP4 TUT7 TYMP U2SURP UAP1 UBAC2 UBASH3B UBE2D3 UBE2E2 UBE2K UBE3D UBL3 UBN1 UBQLN1 UBR3 UBR5 UBXN2A UBXN2B UFM1 UGGT2 UGT8 UHRF1 UIMC1 ULK2 UNC13B USH1C USP24 USP31 USP36 USP37 USP53 USP54 USP7 USP9X USPL1 UTRN UVSSA VGLL4 VOPP1 VPS26A VPS45 VTCN1 VTI1A VWA2 VWA8 WAPL WBP1L WBP2NL WDFY2 WDR26 WDR35 WDR45B WDR70 WFDC2 WNK1 WRN WWOX WWP2 WWTR1 XAF1 XBP1 XIAP XKR6 XPNPEP1 XPO4 XPO7 XRCC4 XRCC5 XRN1 XYLT1 YAP1 YEATS2 ZBTB20 ZBTB38 ZBTB7C ZC3H12C ZCCHC7 ZDHHC21 ZDHHC7 ZFC3H1 ZFHX3 ZFR ZFR2 ZFYVE27 ZGRF1 ZKSCAN1 ZMAT1 ZMIZ2 ZMYM2 ZMYM4 ZNF100 ZNF248 ZNF254 ZNF26 ZNF292 ZNF33A ZNF33B ZNF37A ZNF41 ZNF438 ZNF440 ZNF487 ZNF512 ZNF516 ZNF518A ZNF532 ZNF541 ZNF609 ZNF611 ZNF654 ZNF678 ZNF680 ZNF718 ZNF721 ZNF75D ZNF81 ZNF827 ZNF83 ZNRF1 ZRANB3 ZSWIM6
Column: mmc13.xlsx-Sheet1-Unnamed_1
Caption: Supplementary Table S13

Paper: PMC10618708 (part 1 of 2)
